Paper: PMC6534650
Gene lists read by software from the paper's tables and supplementary files (Rummagene). Names were converted to human gene symbols, whatever the organism studied; row order is not kept.

Column: 41398_2019_488_MOESM3_ESM.xlsx-Consensus_modules-Unnamed_24
Caption: modules are shared by more than one diseases (FDR-corrected P-value < 0.1) (Supplementary Table **2**)  Supplementary Table 2
Genes (22): KIF5C, TAFA2, CCDC136, PHF14, RTF1, EPS15, S100B, PML, RPL5, TTYH1, OSCP1, MORF4L1, WIPF2, DIRAS1, PAK3, RAPGEF4, NPAS3, DLGAP3, P4HA1, CNRIP1, ABCG2, UBXN4

Column: 41398_2019_488_MOESM3_ESM.xlsx-Consensus_modules-Unnamed_25
Caption: modules are shared by more than one diseases (FDR-corrected P-value < 0.1) (Supplementary Table **2**)  Supplementary Table 2
Genes (22): RPLP0, SNRPA, CPLX2, PAK2, SPTBN4, PPP1R1B, FAM3C, MYPOP, FRS3, TRAF3, ZC3H6, GUK1, MT3, KIAA0930, COPS7A, ENG, NECAB3, PKDCC, CNP, RDH11, OTUD5, MAP9

Column: 41398_2019_488_MOESM3_ESM.xlsx-Consensus_modules-Unnamed_26
Caption: modules are shared by more than one diseases (FDR-corrected P-value < 0.1) (Supplementary Table **2**)  Supplementary Table 2
Genes (22): PARP1, NEMF, PRRT3, ANP32B, PSMD12, RIMS1, NDUFB6, HAGH, ELOB, NET1, TOPORS, SLC41A3, CDC42EP2, MYL12A, EMX2, RANBP9, FMNL1, MYORG, CELF1, HIVEP2, SBK1, SYF2

Column: 41398_2019_488_MOESM3_ESM.xlsx-Consensus_modules-Unnamed_27
Caption: modules are shared by more than one diseases (FDR-corrected P-value < 0.1) (Supplementary Table **2**)  Supplementary Table 2
Genes (22): SLC27A1, RGS4, EPHX1, SREK1IP1, NOTCH3, ALDH6A1, SMARCA4, RPL13, NAT14, SC5D, SLC25A5, MT-CO2, PCM1, RPH3A, TAGLN3, GPM6A, PRRC2C, PPP1R37, HEY1, ATN1, ADAMTS4, PHF11

Column: 41398_2019_488_MOESM3_ESM.xlsx-Consensus_modules-Unnamed_28
Caption: modules are shared by more than one diseases (FDR-corrected P-value < 0.1) (Supplementary Table **2**)  Supplementary Table 2
Genes (22): SMIM43, RBP1, B2M, PRRG3, PSD, KNDC1, TRIM33, AMPD2, RPSA, CALM2, HID1, FNDC5, RGS12, NR1D1, LAMTOR2, ANKRD12, FGFR3, ZNF395, PTPRB, SCARA3, SYT3, HIPK2

Column: 41398_2019_488_MOESM3_ESM.xlsx-Consensus_modules-Unnamed_29
Caption: modules are shared by more than one diseases (FDR-corrected P-value < 0.1) (Supplementary Table **2**)  Supplementary Table 2
Genes (22): COX4I1, LRFN5, SLC38A5, PHACTR3, LPCAT4, KCNAB2, MAL, CFAP210, SLC6A9, ARL2BP, ECI1, KCNK1, PPFIA4, AP1S2, CASD1, ZCRB1, DGKA, FAU, ALDH7A1, WNK1, VWA5B2, ATL3

Column: 41398_2019_488_MOESM3_ESM.xlsx-Consensus_modules-Unnamed_30
Caption: modules are shared by more than one diseases (FDR-corrected P-value < 0.1) (Supplementary Table **2**)  Supplementary Table 2
Genes (21): PHF23, FBXO41, KTN1, CLDND1, CUL1, NKAPD1, MYO1E, PDE1C, FNDC4, TANC1, ELAVL4, NREP, NTRK2, RNASET2, ELAVL3, FAM168B, POLR2J, ATP6V0E2, ECSIT, KIF5A, SLC25A11

Column: 41398_2019_488_MOESM3_ESM.xlsx-Consensus_modules-Unnamed_31
Caption: modules are shared by more than one diseases (FDR-corrected P-value < 0.1) (Supplementary Table **2**)  Supplementary Table 2
Genes (22): F3, UQCC2, ASPA, SLCO2B1, GALNT10, NPHP3, GPAM, EIF5B, COX6A1, UBE3A, KCNA1, EEF1A1, RPS19BP1, SRRM3, CCDC34, DMTN, TMEM151B, POU6F1, SIRPA, ELMO1, MYO5A, TSPAN7

Column: 41398_2019_488_MOESM3_ESM.xlsx-Consensus_modules-Unnamed_32
Caption: modules are shared by more than one diseases (FDR-corrected P-value < 0.1) (Supplementary Table **2**)  Supplementary Table 2
Genes (21): LIMS2, MFN2, APOO, EIF4A2, AGAP3, PKP4, ABLIM2, HSP90B1, FAM149A, CSNK1E, KGD4, USP35, FBL, ALDH1L1, REXO1, SEPTIN4, NTM, CHI3L1, SELENOW, PEBP1, MAPK9

Column: 41398_2019_488_MOESM3_ESM.xlsx-Consensus_modules-Unnamed_33
Caption: modules are shared by more than one diseases (FDR-corrected P-value < 0.1) (Supplementary Table **2**)  Supplementary Table 2
Genes (22): COQ9, ZNF292, SCRN1, SELENOS, CLIC4, GNAS, ALDH4A1, HEXIM1, RPS27A, FAM32A, BBX, RESF1, RBX1, TMOD2, TMEM38A, AP3D1, NCS1, KIF3B, METRN, ELOF1, PSEN2, CD320

Column: 41398_2019_488_MOESM3_ESM.xlsx-Consensus_modules-Unnamed_34
Caption: modules are shared by more than one diseases (FDR-corrected P-value < 0.1) (Supplementary Table **2**)  Supplementary Table 2
Genes (22): PDHA1, SYNPO, AHDC1, VWA1, ROMO1, RBBP6, PDZD4, DUSP8, RASSF2, ANAPC2, ZNF365, VDAC2, ARHGAP32, SMC6, TTC7A, SERPING1, SLC25A6, UBAC1, GJB6, CEP57, ADGRF5, SPAG9

Column: 41398_2019_488_MOESM3_ESM.xlsx-Consensus_modules-Unnamed_35
Caption: modules are shared by more than one diseases (FDR-corrected P-value < 0.1) (Supplementary Table **2**)  Supplementary Table 2
Genes (22): SPATA13, PTPRZ1, CYFIP2, ZCCHC24, PACSIN1, ZBTB7A, TCEA2, TPCN1, CCDC88A, KCNIP3, FRYL, HAUS6, GNAQ, MPND, NEFM, CIAO2B, TRAK1, ESAM, TTBK1, SNCB, UBA3, RGS5

Column: 41398_2019_488_MOESM3_ESM.xlsx-Consensus_modules-Unnamed_36
Caption: modules are shared by more than one diseases (FDR-corrected P-value < 0.1) (Supplementary Table **2**)  Supplementary Table 2
Genes (22): GRIN2A, RWDD1, KIF3A, ITIH5, STMN1, H3-3B, ERMN, RPL3, GPR37L1, NCOA2, CEP290, BOD1L1, PDP1, C19orf25, PDCD6, ZNF793, MATCAP1, TMEM229B, NDUFB3, CHMP5, TNFRSF1A, PPP2R2C

Column: 41398_2019_488_MOESM3_ESM.xlsx-Consensus_modules-Unnamed_37
Caption: modules are shared by more than one diseases (FDR-corrected P-value < 0.1) (Supplementary Table **2**)  Supplementary Table 2
Genes (22): APC, PSENEN, POLR2I, LRP3, PRODH, FBXL16, NME1, SHTN1, EPAS1, CD81, PODXL, CELF4, ANKRD18B, CORO2B, STOX2, NACA, CSF1, FXYD7, WSB2, ANKRD13C, KLHDC2, UPF2

Column: 41398_2019_488_MOESM3_ESM.xlsx-Consensus_modules-Unnamed_38
Caption: modules are shared by more than one diseases (FDR-corrected P-value < 0.1) (Supplementary Table **2**)  Supplementary Table 2
Genes (22): ETNPPL, COL4A2, FBXL2, UQCRH, ANKRD11, A2M, TMEM8B, STX1B, PLEKHB1, PPP2R5E, SPP1, PPIL4, PLCH2, RPS18, PAIP2B, VPS9D1, CBX6, FBXW5, UBE2B, CORO6, THOC2, HAPLN2

Column: 41398_2019_488_MOESM3_ESM.xlsx-Consensus_modules-Unnamed_39
Caption: modules are shared by more than one diseases (FDR-corrected P-value < 0.1) (Supplementary Table **2**)  Supplementary Table 2
Genes (22): DCAKD, ACTR1B, SBNO1, C3, CENPB, BCL2L2, SEC62, ATP1A2, NRXN1, RALGDS, RAB26, WNT10B, ITGA3, NDUFB8, LSM14B, GINM1, TIAM1, NICN1, TPP1, SLC25A23, ZBTB47, ASPNAT

Column: 41398_2019_488_MOESM3_ESM.xlsx-Consensus_modules-Unnamed_40
Caption: modules are shared by more than one diseases (FDR-corrected P-value < 0.1) (Supplementary Table **2**)  Supplementary Table 2
Genes (22): PPP1R3C, UNC13A, FN1, PDHB, GAS2L1, RPL31, SPAG7, RBFOX2, GDI1, CAMK2B, TOMM7, ZFP14, EPB41L1, PET100, CHD9, MAP4K4, SUPV3L1, EXTL2, AFF1, KMT2A, NACC1, ATP6V0A2

Column: 41398_2019_488_MOESM3_ESM.xlsx-Consensus_modules-Unnamed_41
Caption: modules are shared by more than one diseases (FDR-corrected P-value < 0.1) (Supplementary Table **2**)  Supplementary Table 2
Genes (22): HR, RBM26, GRIN2C, CAMK2A, ZFR, ITM2A, VSTM2B, RUNDC1, ATRX, SCN4B, ZNF580, NRXN2, MAP4, STAT3, SLITRK4, RPS21, BASP1, SYNGR2, NAA38, RNF146, PSME1, KIF21B

Column: 41398_2019_488_MOESM3_ESM.xlsx-Consensus_modules-Unnamed_42
Caption: modules are shared by more than one diseases (FDR-corrected P-value < 0.1) (Supplementary Table **2**)  Supplementary Table 2
Genes (22): SYNGR1, ZNF506, MVP, PLLP, PTN, NUCKS1, PRRC2A, ANKRD40, KATNIP, ABCB1, SSB, FGF1, ATP2B2, COX7A2, UNC13C, PRKAR2B, RBFOX1, ATP5ME, RIC3, SGSM2, GSS, UNC79

Column: 41398_2019_488_MOESM3_ESM.xlsx-Consensus_modules-Unnamed_43
Caption: modules are shared by more than one diseases (FDR-corrected P-value < 0.1) (Supplementary Table **2**)  Supplementary Table 2
Genes (22): NSRP1, PIP4K2A, FAM228B, FEZ1, RIPK1, UBE2E2, CYBC1, NSMF, TLE5, KLHL26, ARHGDIB, NDUFS5, ALDH2, CCDC92, NR2F6, RABL6, TSPAN13, CDK5R2, ZEB2, ZFAND5, MATK, LZTS3

Column: 41398_2019_488_MOESM3_ESM.xlsx-Consensus_modules-Unnamed_44
Caption: modules are shared by more than one diseases (FDR-corrected P-value < 0.1) (Supplementary Table **2**)  Supplementary Table 2
Genes (21): RBMS1, GNB1, CDIPT, PPIG, ZNF326, PLPP7, CD74, THRB, MAP1A, PPP1R9B, VDAC3, CSMD1, DIS3L2, NFKBIA, RETREG3, GLUD1, AIF1L, PAK6, ANKH, MAG, NDUFB9

Column: 41398_2019_488_MOESM3_ESM.xlsx-Consensus_modules-Unnamed_45
Caption: modules are shared by more than one diseases (FDR-corrected P-value < 0.1) (Supplementary Table **2**)  Supplementary Table 2
Genes (20): XIAP, PPP1R12A, CTR9, STAU2, PPP3CA, ACSS1, DTX3, RPL37A, SGTA, SV2B, DBNDD1, ZKSCAN1, DOK6, LMO4, RANGAP1, KIF1C, CNKSR2, MPC1, POFUT2, RTL8C

Column: 41398_2019_488_MOESM3_ESM.xlsx-Consensus_modules-Unnamed_46
Caption: modules are shared by more than one diseases (FDR-corrected P-value < 0.1) (Supplementary Table **2**)  Supplementary Table 2
Genes (20): NAP1L5, ABI1, LDHB, NEUROD2, WASL, GPATCH4, FAM171A1, ORMDL3, SEH1L, DENND4B, LPAR1, RIMKLB, PRRT2, LMO2, DYNC2I1, NKX6-2, BMP7, PCP4, SCD, GPM6B

Column: 41398_2019_488_MOESM3_ESM.xlsx-Consensus_modules-Unnamed_47
Caption: modules are shared by more than one diseases (FDR-corrected P-value < 0.1) (Supplementary Table **2**)  Supplementary Table 2
Genes (18): LPIN1, PSMD6, SPRYD7, IMP3, PRKCB, MRPL27, SRSF11, TIMM17A, OSBPL6, RSPO2, MOBP, MAPT, SALL2, C3orf18, SELENBP1, JADE1, DTX4, DEPP1

Column: 41398_2019_488_MOESM3_ESM.xlsx-Consensus_modules-Unnamed_48
Caption: modules are shared by more than one diseases (FDR-corrected P-value < 0.1) (Supplementary Table **2**)  Supplementary Table 2
Genes (16): SLC32A1, AKAP9, S100A1, FKBP4, ZC3HAV1, UPF3A, CDC42EP1, TRNP1, AFTPH, ANKRD42, DKC1, EFNA3, SOWAHA, FBXW7, FKBP1B, EVI5L

Column: 41398_2019_488_MOESM3_ESM.xlsx-Consensus_modules-Unnamed_49
Caption: modules are shared by more than one diseases (FDR-corrected P-value < 0.1) (Supplementary Table **2**)  Supplementary Table 2
Genes (17): AMOT, BRSK1, WBP2, RSF1, NDUFA5, MTURN, ZBTB11, CSTF3, SLC44A2, SLCO1A2, RBFOX3, ATP2B1, PAF1, RASGRP1, SLC30A5, FBXO44, FGF2

Column: 41398_2019_488_MOESM3_ESM.xlsx-Consensus_modules-Unnamed_50
Caption: modules are shared by more than one diseases (FDR-corrected P-value < 0.1) (Supplementary Table **2**)  Supplementary Table 2
Genes (15): TYRO3, TAGLN2, CDK18, NISCH, DVL1, SLC1A2, OSBP2, NECAB1, FOXO4, FBXO33, LUC7L3, ALDH1A1, MAPRE3, BCAS1, GAD2

Column: 41398_2019_488_MOESM3_ESM.xlsx-Consensus_modules-Unnamed_51
Caption: modules are shared by more than one diseases (FDR-corrected P-value < 0.1) (Supplementary Table **2**)  Supplementary Table 2
Genes (14): DAG1, BEX5, MTSS2, ATP5MK, IFITM3, SNRPD2, POLDIP2, DAGLA, HCN2, PTP4A2, ABHD14A, GOLGA4, CALCOCO2, SPOCK2

Column: 41398_2019_488_MOESM3_ESM.xlsx-Consensus_modules-Unnamed_52
Caption: modules are shared by more than one diseases (FDR-corrected P-value < 0.1) (Supplementary Table **2**)  Supplementary Table 2
Genes (12): SMARCC2, ARL6IP1, RYR2, HDDC2, ZC3H15, ARHGEF4, ESF1, TIMP3, SPTBN2, PAQR6, SNTA1, LRIG1

Column: 41398_2019_488_MOESM3_ESM.xlsx-Consensus_modules-Unnamed_53
Caption: modules are shared by more than one diseases (FDR-corrected P-value < 0.1) (Supplementary Table **2**)  Supplementary Table 2
Genes (11): TP53INP2, CD59, BTBD8, AP1S1, PORCN, CCDC181, RNFT2, MAN1A2, NDUFA12, CLDN10, MOB3A

Column: 41398_2019_488_MOESM3_ESM.xlsx-Consensus_modules-Unnamed_54
Caption: modules are shared by more than one diseases (FDR-corrected P-value < 0.1) (Supplementary Table **2**)  Supplementary Table 2
Genes (10): CALM3, SEMA3B, CDKN1C, FAM167A, CBX3, PELI3, CSPP1, NRXN3, MYT1L, VAPA

Column: 41398_2019_488_MOESM3_ESM.xlsx-Consensus_modules-Unnamed_55
Caption: modules are shared by more than one diseases (FDR-corrected P-value < 0.1) (Supplementary Table **2**)  Supplementary Table 2
Genes (10): UBR5, EMC4, CACNG8, RHOBTB3, RB1CC1, NRGN, ANAPC13, CNTFR, CLSTN1, USP8

Column: 41398_2019_488_MOESM3_ESM.xlsx-Consensus_modules-Unnamed_56
Caption: modules are shared by more than one diseases (FDR-corrected P-value < 0.1) (Supplementary Table **2**)  Supplementary Table 2
Genes (10): FAXDC2, CABLES1, KIF21A, PAK5, TIPARP, DTX1, SREK1, ARL4C, TBC1D9, ACYP1

Column: 41398_2019_488_MOESM3_ESM.xlsx-Consensus_modules-Unnamed_57
Caption: modules are shared by more than one diseases (FDR-corrected P-value < 0.1) (Supplementary Table **2**)  Supplementary Table 2
Genes (9): MAP3K10, SLC14A1, MZF1, LIMK2, UPF3B, MPPED2, RNF123, GABRB2, LCMT1

Column: 41398_2019_488_MOESM3_ESM.xlsx-Consensus_modules-Unnamed_58
Caption: modules are shared by more than one diseases (FDR-corrected P-value < 0.1) (Supplementary Table **2**)  Supplementary Table 2
Genes (10): TERF2IP, SCAMP5, VBP1, GABBR2, ARHGEF26, OSBPL1A, SMARCD2, TNIK, RBM25, CNNM1

Column: 41398_2019_488_MOESM3_ESM.xlsx-Consensus_modules-Unnamed_59
Caption: modules are shared by more than one diseases (FDR-corrected P-value < 0.1) (Supplementary Table **2**)  Supplementary Table 2
Genes (10): MAP3K9, DNAJC5, MPHOSPH8, TMED10, OGDHL, YWHAB, JUND, APBB3, NEO1, MRO

Column: 41398_2019_488_MOESM3_ESM.xlsx-Consensus_modules-Unnamed_60
Caption: modules are shared by more than one diseases (FDR-corrected P-value < 0.1) (Supplementary Table **2**)  Supplementary Table 2
Genes (9): RAB5B, C11orf68, TNRC6B, PRR18, KHDRBS3, RBM41, POU2F1, NAPB, CGNL1

Column: 41398_2019_488_MOESM3_ESM.xlsx-Consensus_modules-Unnamed_61
Caption: modules are shared by more than one diseases (FDR-corrected P-value < 0.1) (Supplementary Table **2**)  Supplementary Table 2
Genes (8): PSD2, TSC22D2, DEAF1, IFITM2, FAM217B, RASSF4, CLSTN3, SLC4A7

Column: 41398_2019_488_MOESM3_ESM.xlsx-Consensus_modules-Unnamed_62
Caption: modules are shared by more than one diseases (FDR-corrected P-value < 0.1) (Supplementary Table **2**)  Supplementary Table 2
Genes (8): BLCAP, CERS2, PCSK1N, MYH7B, CBLN4, ITPKB, DFFA, AIFM3

Column: 41398_2019_488_MOESM3_ESM.xlsx-Consensus_modules-Unnamed_63
Caption: modules are shared by more than one diseases (FDR-corrected P-value < 0.1) (Supplementary Table **2**)  Supplementary Table 2
Genes (8): KCNJ10, RNF7, STAC2, TTYH2, PNISR, ERAL1, TMBIM6, SUCLA2

Column: 41398_2019_488_MOESM3_ESM.xlsx-Consensus_modules-Unnamed_64
Caption: modules are shared by more than one diseases (FDR-corrected P-value < 0.1) (Supplementary Table **2**)  Supplementary Table 2
Genes (8): BCL7A, PBXIP1, ATP5IF1, ZDHHC9, PGK1, GOLIM4, PURA, CAMK1D

Column: 41398_2019_488_MOESM3_ESM.xlsx-Consensus_modules-Unnamed_65
Caption: modules are shared by more than one diseases (FDR-corrected P-value < 0.1) (Supplementary Table **2**)  Supplementary Table 2
Genes (8): SPTLC2, PDE1A, TCF4, DSTN, GPRC5B, CABP1, CAMTA2, DDAH1

Column: 41398_2019_488_MOESM3_ESM.xlsx-Consensus_modules-Unnamed_66
Caption: modules are shared by more than one diseases (FDR-corrected P-value < 0.1) (Supplementary Table **2**)  Supplementary Table 2
Genes (8): CALCOCO1, SLC66A2, HMGN5, TMEM144, PLCB1, PYGM, MT2A, PNMA2

Column: 41398_2019_488_MOESM3_ESM.xlsx-Consensus_modules-Unnamed_67
Caption: modules are shared by more than one diseases (FDR-corrected P-value < 0.1) (Supplementary Table **2**)  Supplementary Table 2
Genes (7): MYL6B, PAX6, RHBDD2, DNM2, ARF3, GAREM2, CUX1

Column: 41398_2019_488_MOESM3_ESM.xlsx-Consensus_modules-Unnamed_68
Caption: modules are shared by more than one diseases (FDR-corrected P-value < 0.1) (Supplementary Table **2**)  Supplementary Table 2
Genes (7): ANTXR1, TOMM22, ANKRD26, PAK1, MT1E, CNTN2, FGF12

Column: 41398_2019_488_MOESM3_ESM.xlsx-Consensus_modules-Unnamed_69
Caption: modules are shared by more than one diseases (FDR-corrected P-value < 0.1) (Supplementary Table **2**)  Supplementary Table 2
Genes (7): PLXNB1, ZNF358, LGI1, ASRGL1, SLAIN1, MAP2, FHL1

Column: 41398_2019_488_MOESM3_ESM.xlsx-Consensus_modules-Unnamed_70
Caption: modules are shared by more than one diseases (FDR-corrected P-value < 0.1) (Supplementary Table **2**)  Supplementary Table 2
Genes (6): SCFD1, DDX24, HHATL, BSN, ZC3H13, PMP22

Column: 41398_2019_488_MOESM3_ESM.xlsx-Consensus_modules-Unnamed_71
Caption: modules are shared by more than one diseases (FDR-corrected P-value < 0.1) (Supplementary Table **2**)  Supplementary Table 2
Genes (6): NR2E1, SNURF, MACROH2A1, SOX9, KCNIP2, GRIK3

Column: 41398_2019_488_MOESM3_ESM.xlsx-Consensus_modules-Unnamed_72
Caption: modules are shared by more than one diseases (FDR-corrected P-value < 0.1) (Supplementary Table **2**)  Supplementary Table 2
Genes (6): WDR47, NDRG2, PALLD, TCAF1, NFIC, ZNF335

Column: 41398_2019_488_MOESM3_ESM.xlsx-Consensus_modules-Unnamed_73
Caption: modules are shared by more than one diseases (FDR-corrected P-value < 0.1) (Supplementary Table **2**)  Supplementary Table 2
Genes (5): NFIA, ACSBG1, CIRSR, MLLT11, AIFM1

Column: 41398_2019_488_MOESM3_ESM.xlsx-Consensus_modules-Unnamed_74
Caption: modules are shared by more than one diseases (FDR-corrected P-value < 0.1) (Supplementary Table **2**)  Supplementary Table 2
Genes (5): ALDOC, ABCC8, ANKRD36C, PLAAT3, PRKCE

Column: 41398_2019_488_MOESM3_ESM.xlsx-Consensus_modules-Unnamed_75
Caption: modules are shared by more than one diseases (FDR-corrected P-value < 0.1) (Supplementary Table **2**)  Supplementary Table 2
Genes (5): SEPTIN5, SLC15A2, ATP5PD, BMPR1B, AHI1

Column: 41398_2019_488_MOESM3_ESM.xlsx-Consensus_modules-Unnamed_76
Caption: modules are shared by more than one diseases (FDR-corrected P-value < 0.1) (Supplementary Table **2**)  Supplementary Table 2
Genes (5): TNK2, RIMS2, SFXN5, NDRG1, UBQLN1

Column: 41398_2019_488_MOESM3_ESM.xlsx-Consensus_modules-Unnamed_77
Caption: modules are shared by more than one diseases (FDR-corrected P-value < 0.1) (Supplementary Table **2**)  Supplementary Table 2
Genes (5): PI4KA, MTCL1, CLDN11, TNS3, FOXN3

Column: 41398_2019_488_MOESM3_ESM.xlsx-Consensus_modules-Unnamed_78
Caption: modules are shared by more than one diseases (FDR-corrected P-value < 0.1) (Supplementary Table **2**)  Supplementary Table 2
Genes (5): ARID4A, ZEB1, CARHSP1, BTBD2, FGF13
